Gene lists read by software from the paper's tables and supplementary files (Rummagene). Names were converted to human gene symbols, whatever the organism studied; row order is not kept.

Genes (985): AAAS AARS1 AASS ABCC9 ABCD1 ABCD4 ABHD5 ACAD9 ACADM ACADS ACO2 ACOX1 ACSL4 ACTB ACTG1 ACTL6A ACTL6B ACY1 ADAR ADAT3 ADGRG1 ADK ADNP ADSL AFF2 AFF4 AFG2A AFG3L2 AGA AGPS AHDC1 AHI1 AIFM1 AIMP1 AKT3 ALDH18A1 ALDH3A2 ALDH4A1 ALDH5A1 ALDH7A1 ALG1 ALG11 ALG12 ALG13 ALG3 ALG6 ALG8 ALMS1 AMER1 AMPD2 AMT ANKH ANKRD11 AP1S1 AP1S2 AP3B1 AP3B2 AP4B1 AP4E1 AP4M1 AP4S1 ARCN1 ARFGEF2 ARG1 ARHGEF9 ARID1A ARID1B ARID2 ARL13B ARL6 ARMC9 ARSA ARSB ARSL ARV1 ARX ASAH1 ASH1L ASL ASNS ASPA ASPM ASS1 ASXL1 ASXL2 ASXL3 ATAD3A ATIC ATL1 ATM ATP13A2 ATP1A1 ATP6AP2 ATP6V0A2 ATP6V1A ATP6V1B2 ATP7A ATP8A2 ATR ATRX AUH AUTS2 B3GALNT2 B3GLCT B4GALNT1 B4GALT7 BBS1 BBS10 BBS12 BBS2 BBS4 BBS5 BBS7 BBS9 BCAP31 BCKDHA BCKDHB BCKDK BCL11A BCL11B BCOR BCS1L BLM BLTP1 BMP4 BOLA3 BPTF BRAF BRAT1 BRD4 BRF1 BRPF1 BRWD3 BSCL2 BTD BUB1B C12orf57 CA2 CA8 CACNA1A CACNA1C CACNA1D CACNA1E CACNA1G CAMK2A CAMK2B CAMTA1 CASK CBL CBS CC2D1A CC2D2A CCBE1 CCDC22 CCDC47 CCDC88C CCND2 CDC42 CDC6 CDH11 CDH15 CDK10 CDK13 CDK5RAP2 CDK8 CDKL5 CDON CENPF CEP135 CEP152 CEP290 CEP41 CEP57 CEP83 CERT1 CHAMP1 CHD2 CHD3 CHD4 CHD7 CHD8 CHKB CHMP1A CIC CIT CKAP2L CLCN4 CLN3 CLN5 CLN6 CLN8 CLP1 CLPB CLTC CNKSR2 CNNM2 CNOT1 CNOT3 CNTNAP2 COA8 COASY COG1 COG4 COG5 COG6 COG7 COG8 COL4A1 COL4A2 COLEC11 COQ4 COQ8A COX10 COX15 COX6B1 CPAP CPLANE1 CPS1 CRADD CRB2 CREBBP CRPPA CSNK2A1 CSNK2B CSPP1 CSTB CTC1 CTCF CTDP1 CTNNA2 CTNNB1 CTSA CTSD CUL4B CUX2 CWF19L1 CYB5R3 CYC1 CYP2U1 D2HGDH DAG1 DARS1 DARS2 DBT DCAF17 DCHS1 DCX DDC DDHD2 DDOST DDX11 DDX3X DEAF1 DEPDC5 DHCR24 DHCR7 DHDDS DHFR DHTKD1 DHX30 DIAPH1 DIS3L2 DKC1 DLD DLG3 DMD DNAJC12 DNAJC19 DNM1 DNMT3A DNMT3B DOCK3 DOCK6 DOCK7 DOCK8 DOLK DPAGT1 DPF2 DPM1 DPP6 DPYD DYM DYNC1H1 DYRK1A EBF3 EBP EED EEF1A2 EFTUD2 EHMT1 EIF2AK3 EIF2S3 EIF3F EIF4A3 ELAC2 ELOVL4 ELP2 EML1 EMX2 EP300 EPG5 ERCC1 ERCC2 ERCC3 ERCC5 ERCC6 ERCC6L2 ERCC8 ERLIN2 ESCO2 ETFA ETFB ETFDH ETHE1 EXOSC3 EXTL3 EZH2 FAM111A FAM20C FAR1 FAT4 FBXL4 FBXO11 FERRY3 FGD1 FGF12 FH FIG4 FKRP FKTN FLNA FLVCR1 FLVCR2 FMN2 FMR1 FOLR1 FOXG1 FOXP1 FOXP2 FOXRED1 FTCD FTSJ1 FUCA1 FUT8 GABRA1 GABRB2 GABRB3 GABRG2 GALC GALE GALT GAMT GATAD2B GATM GCDH GCH1 GDI1 GFAP GFER GFM1 GJC2 GK GLB1 GLDC GLI2 GLI3 GLIS3 GLUL GLYCTK GM2A GMPPA GMPPB GNAI1 GNAO1 GNAS GNB1 GNPAT GNPTAB GNPTG GNS GPAA1 GPC3 GPSM2 GRIA3 GRIA4 GRID2 GRIK2 GRIN1 GRIN2A GRIN2B GRIN2D GRM1 GTF2H5 GTPBP2 GTPBP3 GUSB H1-4 HACE1 HADH HADHA HCCS HCFC1 HCN1 HDAC4 HDAC8 HECW2 HEPACAM HERC1 HESX1 HEXA HEXB HGSNAT HIBCH HIVEP2 HLCS HMGCL HNRNPH2 HNRNPK HNRNPU HOXA1 HPD HPRT1 HRAS HSD17B10 HSD17B4 HSPD1 HTRA2 HUWE1 HYCC1 HYLS1 IARS1 IBA57 IDH2 IDS IDUA IER3IP1 IFIH1 IFT172 IGF1 IGF1R IKBKG IL1RAPL1 INPP5E INPP5K INTS1 IQSEC2 IRF2BPL IRX5 ITPR1 IVD JAM3 KANSL1 KARS1 KAT6A KAT6B KCNA2 KCNB1 KCNC1 KCNC3 KCNH1 KCNJ10 KCNJ11 KCNJ6 KCNK9 KCNQ2 KCNQ3 KCNQ5 KCNT1 KCTD7 KDM1A KDM5B KDM5C KDM6A KIAA0586 KIDINS220 KIF11 KIF1A KIF5A KIF5C KIF7 KIFBP KMT2A KMT2C KMT2D KMT2E KMT5B KNL1 KPTN KRAS L1CAM L2HGDH LAMA1 LAMA2 LAMB1 LAMC3 LAMP2 LARGE1 LARP7 LGI4 LIG4 LINS1 LONP1 LRP2 LRPPRC LZTR1 MAB21L1 MAB21L2 MACF1 MAF MAGEL2 MAN1B1 MAN2B1 MANBA MAOA MAP2K1 MAP2K2 MAPK8IP3 MASP1 MAST1 MAT1A MBD5 MBOAT7 MBTPS2 MCCC1 MCCC2 MCM3AP MCOLN1 MCPH1 MDH2 MECP2 MED12 MED13L MED17 MED23 MEF2C MEIS2 METTL23 MFF MFSD8 MGAT2 MGP MICU1 MID1 MKKS MKS1 MLC1 MLYCD MMAA MMAB MMACHC MMADHC MMUT MOCS1 MOCS2 MOGS MPDU1 MPI MPLKIP MRPS22 MSL3 MSMO1 MTHFR MTOR MTR MTRFR MTRR MVK MYCN MYO5A MYT1L NAA10 NAA15 NACC1 NAGA NAGLU NALCN NANS NBEA NDE1 NDP NDST1 NDUFA1 NDUFS1 NDUFS4 NDUFS7 NDUFS8 NDUFV1 NEU1 NEXMIF NF1 NFIA NFIX NFU1 NGLY1 NHS NIPBL NKX2-1 NLGN3 NONO NPC1 NPC2 NPHP1 NR2F1 NRAS NRXN1 NSD1 NSD2 NSDHL NSUN2 NT5C2 NTRK1 NTRK2 NUBPL OCLN OCRL ODC1 OFD1 OGT OPA3 OPHN1 OSGEP OTC OTUD6B OTX2 PACS1 PACS2 PAFAH1B1 PAH PAK3 PARN PAX6 PAX8 PBX1 PC PCCA PCCB PCDH19 PCGF2 PCNT PDE4D PDGFRB PDHA1 PDHX PDSS1 PDSS2 PEPD PEX1 PEX10 PEX11B PEX12 PEX13 PEX14 PEX16 PEX19 PEX2 PEX26 PEX3 PEX5 PEX6 PEX7 PGAP1 PGAP2 PGAP3 PGK1 PGM3 PHACTR1 PHF6 PHF8 PHGDH PHIP PIGA PIGL PIGN PIGO PIGT PIGV PIK3CA PIK3R2 PLA2G6 PLAA PLCB1 PLK4 PLP1 PLPBP PMM2 PNKP PNPLA6 POGZ POLA1 POLG POLR3A POLR3B POMGNT1 POMGNT2 POMT1 POMT2 PORCN PPM1D PPP1CB PPP2R1A PPP2R5D PPT1 PQBP1 PRKD1 PRMT7 PRODH PRPS1 PRSS12 PRUNE1 PSAP PSMD12 PSPH PTCH1 PTCHD1 PTDSS1 PTEN PTF1A PTPN11 PTPN23 PTS PUF60 PURA PUS1 PYCR1 PYCR2 QDPR QRICH1 RAB11B RAB18 RAB23 RAB39B RAB3GAP1 RAB3GAP2 RAC1 RAD21 RAF1 RAI1 RARB RARS2 RBBP8 RBM10 RELN RERE RFT1 RHOBTB2 RIT1 RLIM RMND1 RNASEH2A RNASEH2B RNASEH2C RNASET2 RNF125 ROGDI ROR2 RORA RPGRIP1L RPL10 RPS6KA3 RRM2B RTEL1 RTN4IP1 RTTN RXYLT1 SAMD9 SAMHD1 SATB2 SC5D SCAPER SCN1A SCN2A SCN3A SCN8A SCO1 SCO2 SDCCAG8 SDHA SDHAF1 SEPSECS SERAC1 SET SETBP1 SETD1B SETD2 SETD5 SGPL1 SGSH SHANK1 SHANK2 SHANK3 SHH SHOC2 SIK1 SIL1 SIN3A SIX3 SKI SKIC3 SLC12A5 SLC12A6 SLC13A5 SLC16A2 SLC17A5 SLC19A3 SLC1A2 SLC1A4 SLC25A1 SLC25A15 SLC25A22 SLC2A1 SLC33A1 SLC35A1 SLC35A2 SLC35C1 SLC39A14 SLC39A8 SLC46A1 SLC4A4 SLC6A1 SLC6A17 SLC6A19 SLC6A3 SLC6A8 SLC6A9 SLC9A6 SLX4 SMAD4 SMARCA2 SMARCA4 SMARCB1 SMARCC2 SMARCE1 SMC1A SMC3 SMOC1 SMPD1 SMS SNAP29 SNRPB SNX14 SON SOS1 SOS2 SOX10 SOX11 SOX2 SOX3 SOX4 SOX5 SOX9 SPART SPECC1L SPG11 SPR SPRED1 SPTAN1 SPTBN2 SRCAP SRD5A3 SSR4 ST3GAL3 ST3GAL5 STAG1 STAG2 STAMBP STIL STRA6 STRADA STX1B STXBP1 SUCLG1 SUMF1 SUOX SURF1 SYN1 SYNGAP1 SYNJ1 SYP SYT1 SZT2 TAF1 TAF6 TANGO2 TAT TBC1D20 TBC1D23 TBC1D24 TBCD TBCE TBCK TBL1XR1 TBR1 TCF20 TCF4 TCN2 TCTN2 TECPR2 TELO2 TGIF1 TH THOC2 THOC6 THRA TLK2 TMCO1 TMEM165 TMEM216 TMEM237 TMEM240 TMEM67 TMEM70 TMEM94 TMTC3 TOE1 TPP1 TRAPPC9 TREX1 TRIM32 TRIM8 TRIO TRIP12 TRIT1 TRMT1 TRMT10A TSC1 TSC2 TSEN2 TSEN34 TSEN54 TSFM TSHB TSPAN7 TTC19 TTC8 TTI2 TUBA1A TUBB TUBB2A TUBB2B TUBB3 TUBB4A TUBG1 TUBGCP6 TUSC3 TWIST1 UBA5 UBE2A UBE3A UBE3B UBR1 UBTF UMPS UNC80 UPF3B UROC1 USP9X VAMP1 VLDLR VPS13B VPS53 VRK1 WAC WASF1 WDPCP WDR26 WDR45 WDR45B WDR62 WDR73 WDR81 WWOX XRCC4 YWHAG YY1 ZBTB18 ZBTB20 ZBTB24 ZC4H2 ZDHHC9 ZEB2 ZFYVE26 ZIC2 ZMYND11 ZNF711 ZSWIM6
Column: 13073_2021_855_MOESM2_ESM.xlsx-ID-Table_S6
Caption: by the 15 different teams in GMCK-RD. In total, there were 34% (n = 1**2**)  Additional file 2: Table S6. Panel gene lists

Genes (118): ABCC6 ABL1 ACTA2 ACTG2 ACVR1 ADA2 ADAMTS10 ADAMTS17 ADAMTS2 ADAMTSL4 AEBP1 ALDH18A1 ASPH ATP6V0A2 ATP6V1A ATP6V1E1 ATP7A B3GALT6 B4GALT7 BGN C1R C1S CBS CHST14 COL11A1 COL11A2 COL12A1 COL18A1 COL1A1 COL1A2 COL2A1 COL3A1 COL4A1 COL4A2 COL5A1 COL5A2 COL5A3 COL6A1 COL6A2 COL6A3 COL9A1 COL9A2 COL9A3 COX7B CTSC DCHS1 DSE EFEMP2 ELN FBLN5 FBN1 FBN2 FKBP14 FLCN FLNA FLNB FOXE3 GALNS GATA5 GGCX GLA GORAB GSTM1 GSTP1 GSTT1 GUCY1A1 JAG1 KCNH1 LOX LTBP2 LTBP4 MAT2A MED12 MFAP5 MMP2 MYH11 MYH7 MYLK NFIX NKX2-5 NOTCH1 NPR3 NSD1 OCRL P3H2 P4HA1 PIEZO2 PKD1 PKD2 PLOD1 PLOD3 PRDM5 PRKG1 PYCR1 RIN2 RIN3 RNF213 SAMHD1 SKI SLC2A10 SLC39A13 SMAD2 SMAD3 SMAD4 SMAD6 TAB2 TGFB1 TGFB2 TGFB3 TGFBR1 TGFBR2 TNXB TPSAB1 TWIST2 UPF3B VCAN YY1AP1 ZNF469
Column: 13073_2021_855_MOESM2_ESM.xlsx-CTD-Table_S6
Caption: by the 15 different teams in GMCK-RD. In total, there were 34% (n = 1**2**)  Additional file 2: Table S6. Panel gene lists

Genes (462): ABCC9 ACAN ACP5 ACVR1 ADAMTS10 ADAMTS17 ADAMTSL2 ADI1 AFF3 AGA AGPS AKT1 ALG12 ALG3 ALG9 ALMS1 ALPL ALX1 ALX3 ALX4 AMER1 ANKH ANKRD11 ANO5 ANTXR2 ARCN1 ARHGAP31 ARID1A ARID1B ARSB ARSL ASXL1 ATP6V0A2 ATP7A ATR B3GALT6 B3GAT3 B4GALT7 B9D1 B9D2 BANF1 BGN BHLHA9 BMP1 BMP2 BMP4 BMPER BMPR1B BPNT2 C2CD3 CA2 CANT1 CASR CC2D2A CCDC8 CCN6 CCNQ CDC6 CDH3 CDKN1C CDT1 CEP120 CEP152 CEP290 CEP63 CHST11 CHST14 CHST3 CHSY1 CILK1 CKAP2L CLCN5 CLCN7 COG1 COG4 COL10A1 COL11A1 COL11A2 COL1A1 COL1A2 COL27A1 COL2A1 COL9A1 COL9A2 COL9A3 COMP CPAP CPLANE1 CREB3L1 CREBBP CRIPT CRTAP CSGALNACT1 CSPP1 CTSA CTSC CTSK CUL7 CYP26B1 CYP27B1 DDR2 DDRGK1 DDX59 DHCR24 DHODH DIP2C DIS3L2 DLL3 DLX3 DLX5 DLX6 DMP1 DNA2 DNMT3A DOCK6 DOLPP1 DONSON DPM1 DPM2 DPM3 DVL1 DVL3 DYM DYNC2H1 DYNC2I1 DYNC2I2 DYNC2LI1 DYNLT2B EBP EFNB1 EFTUD2 EIF2AK3 ENPP1 EOGT EP300 ERF ESCO2 ETF1 EVC EVC2 EXT1 EXT2 EXTL3 EZH2 FAM111A FAM20C FAM24A FBLIM1 FBLN1 FBN1 FBN2 FBXW4 FERMT3 FGD1 FGF10 FGF16 FGF21 FGF23 FGF8 FGF9 FGFR1 FGFR2 FGFR3 FIG4 FKBP10 FLNA FLNB FMN1 FN1 FUCA1 FZD2 GALNS GALNT3 GDF3 GDF5 GDF6 GH1 GHR GJA1 GLB1 GLI3 GMNN GNAI3 GNAS GNPAT GNPTAB GNPTG GNS GORAB GPC6 GPX4 GREM1 GSC GUSB HAAO HDAC4 HDAC5 HDAC6 HDAC8 HES7 HGSNAT HOXA11 HOXA13 HOXD13 HPGD HSPG2 HYLS1 IARS2 IDH1 IDH2 IDS IDUA IFIH1 IFITM5 IFT122 IFT140 IFT172 IFT43 IFT52 IFT57 IFT80 IFT81 IHH IKBKG IL1RN IL6ST INPPL1 INTU KAT6A KAT6B KIAA0586 KIAA0753 KIF22 KIF7 KYNU LARP7 LBR LEMD3 LFNG LIFR LMBR1 LMNA LMX1B LONP1 LPIN2 LRP4 LRP5 LTBP2 LTBP3 MAFB MAN2B1 MAN2C1 MANBA MAP3K7 MATN3 MBTPS2 MEGF8 MEOX1 MESP2 MGP MKS1 MMP13 MMP14 MMP2 MMP9 MNX1 MPDU1 MSX2 MTAP MYCN MYO18B NAGLU NANS NEK1 NEK9 NEU1 NF1 NFIX NIN NIPBL NKX3-2 NLRP3 NOG NOTCH2 NPHP3 NPPC NPR2 NSD1 NSDHL NSMCE2 OBSL1 OFD1 ORC1 ORC4 ORC6 OSTM1 P3H1 P4HB PAM16 PAN2 PAPSS2 PCNT PCSK5 PCYT1A PDE3A PDE4D PEX5 PEX7 PGAP3 PGM3 PHEX PHF6 PHGDH PIGT PIGV PIK3CA PIK3R1 PIN1 PIR PITX1 PLEKHM1 PLK4 PLOD2 PLS3 POC1A POLR1A POLR1C POLR1D POP1 POR PORCN PPIB PRKAR1A PSAT1 PSPH PTDSS1 PTH1R PTHLH PTPN11 PYCR1 RAB23 RAB33B RAB3GAP2 RAC3 RAD21 RASGRP2 RBBP8 RBM8A RBPJ RECQL4 RFT1 RIN1 RMP64 ROR2 RPGRIP1L RSPRY1 RUNX2 SALL1 SALL4 SATB2 SBDS SCARF2 SEC24D SEM1 SEMA3A SERPINF1 SERPINH1 SETD2 SF3B4 SFRP4 SGSH SH3BP2 SH3PXD2B SHH SHOX SKI SLC17A5 SLC26A2 SLC29A3 SLC34A3 SLC35D1 SLC39A13 SLCO2A1 SLCO5A1 SMAD3 SMAD4 SMARCA2 SMARCA4 SMARCAL1 SMARCB1 SMARCE1 SMC1A SMC3 SNRPB SNX10 SOST SOX11 SOX9 SP7 SPAG17 SPARC SPECC1L SRCAP SUCO SULF1 SUMF1 TAB2 TALDO1 TAPT1 TBCE TBX15 TBX3 TBX4 TBX5 TBX6 TBXAS1 TCF12 TCIRG1 TCOF1 TCTN2 TCTN3 TENT5A TERT TGFB1 TGFB2 TGFBR1 TGFBR2 THPO TMCO1 TMEM165 TMEM216 TMEM231 TMEM38B TMEM67 TNFRSF11A TNFRSF11B TNFSF11 TP63 TRAPPC2 TREM2 TRIP11 TRPS1 TRPV4 TTC21B TWIST1 TYROBP UFSP2 USP9X WDR19 WDR35 WNT1 WNT10B WNT3 WNT3A WNT5A WNT6 WNT7A XRCC4 XYLT1 XYLT2 ZBTB16 ZMPSTE24
Column: 13073_2021_855_MOESM2_ESM.xlsx-SKD-Table_S6
Caption: by the 15 different teams in GMCK-RD. In total, there were 34% (n = 1**2**)  Additional file 2: Table S6. Panel gene lists

Genes (130): AKR1C1 AKR1C2 AKR1C4 AMH AMHR2 ANOS1 AR ARL6 ARX ATF3 ATRX BBS1 BBS10 BBS12 BBS2 BBS4 BBS5 BBS7 BBS9 BMP15 BMP4 BMP7 BNC2 CBX2 CDKN1C CHD7 CUL4B CYB5A CYP11A1 CYP11B1 CYP17A1 CYP19A1 CYP21A2 DHCR7 DHH DMRT1 DMRT2 DUSP6 EMX2 ESR2 FGF17 FGF8 FGF9 FGFR1 FGFR2 FKBP4 FLRT3 FOXF2 FOXL2 FRAS1 FREM2 FSHB FSHR GATA4 GNRH1 GNRHR GRIP1 HDAC8 HESX1 HFE HHAT HOXA13 HOXA4 HOXB6 HS6ST1 HSD17B3 HSD17B4 HSD3B2 IL17RD INSL3 KDM5D KISS1 KISS1R LEP LEPR LHB LHCGR LHFPL5 LHX1 LHX3 LHX9 MAMLD1 MAP3K1 MID1 MKKS NLGN4X NMT2 NR0B1 NR2F2 NR3C1 NR5A1 NSMF PALM2AKAP2 PAX2 PBX1 PCSK1 POLR3A POR PROK2 PROKR2 PROP1 PTPN11 RSPO1 RXFP2 SAMD9 SEMA3A SOS1 SOX10 SOX2 SOX3 SOX8 SOX9 SPRY4 SRD5A2 SRY STAG3 STAR TAC3 TACR3 TDRD7 TRIM32 TSPYL1 TTC8 TUBB3 VAMP7 WDR11 WNT4 WT1 WWOX ZFPM2
Column: 13073_2021_855_MOESM2_ESM.xlsx-DSD-Table_S6
Caption: by the 15 different teams in GMCK-RD. In total, there were 34% (n = 1**2**)  Additional file 2: Table S6. Panel gene lists

Genes (124): ABCA1 ABCB11 ABCB4 ABCC2 ABCD3 ACOX2 AGL AKR1D1 ALAS2 ALDOB ALG3 ALG8 ALMS1 AMACR ANKS6 ARG1 ASAH1 ASS1 ATP6AP1 ATP7B ATP8B1 BAAT BBS1 BCS1L CC2D2A CEP164 CEP290 CEP41 CEP83 CLDN1 CSPP1 CYP27A1 CYP7A1 CYP7B1 DCDC2 DGUOK DNAJB11 DYNC2H1 DYNC2I1 DYNC2I2 DYNC2LI1 EIF2AK3 FAH FBP1 FECH G6PC1 GALE GALT GANAB GATA6 GBE1 GDF1 GPD1 GUCY2D GYS2 HAMP HFE HJV HSD17B4 HSD3B7 IFT140 IFT172 IFT43 IFT52 IFT54 IFT81 INPP5E INTU JAG1 KRT18 KRT8 LIPA LRP5 MPI MPV17 MYO5B NEK1 NOTCH2 NPC1 NPC2 NPHP3 NR1H4 OFD1 PHKA2 PHKB PHKG2 PKD1 PKD2 PKHD1 POLG PRKCSH PYGL RPGRIP1L SC5D SEC63 SERPINA1 SKIC2 SKIC3 SLC25A13 SLC27A5 SLC2A2 SLC37A4 SLCO1B1 SLCO1B3 SMPD1 TALDO1 TCTN2 TFR2 TJP2 TMEM107 TMEM216 TMEM67 TRMU TTC21B TWNK UGT1A1 UNC45A VIPAS39 VMA12 VMA22 VPS33B WDR19 WDR35 XPNPEP3
Column: 13073_2021_855_MOESM2_ESM.xlsx-PEDHEP-Table_S6
Caption: by the 15 different teams in GMCK-RD. In total, there were 34% (n = 1**2**)  Additional file 2: Table S6. Panel gene lists

Genes (194): ADGRV1 AGBL2 AHI1 AIPL1 ALMS1 ANKS6 ARL13B ARL3 ARL6 ARMC9 ATXN10 B9D1 B9D2 BBIP1 BBS1 BBS10 BBS12 BBS2 BBS4 BBS5 BBS7 BBS9 BMP1 BRAF C2CD3 CC2D2A CCDC28B CCDC39 CCDC40 CCNO CDH23 CEP104 CEP120 CEP164 CEP290 CEP41 CEP83 CFAP298 CFAP300 CFAP418 CFTR CLRN1 COL1A1 COL1A2 CPLANE1 CRB1 CRTAP CRX CSPP1 DCDC2 DDX59 DLL3 DNAAF1 DNAAF11 DNAAF19 DNAAF2 DNAAF3 DNAAF4 DNAAF5 DNAAF6 DNAH1 DNAH11 DNAH5 DNAH8 DNAH9 DNAI1 DNAI2 DNAJB13 DNAL1 DRC1 DRC2 DRC4 DYNC2H1 DYNC2I1 DYNC2I2 DYNC2LI1 DYNLT2B EVC EVC2 FKBP10 FOXH1 FUZ GALNT11 GAS2L2 GLI3 GLIS2 GUCY2D HES7 HYDIN HYLS1 IFITM5 IFT122 IFT140 IFT172 IFT27 IFT43 IFT52 IFT54 IFT74 IFT80 IFT81 IMPDH1 INPP5E INVS IQCB1 KATNIP KCNJ13 KIAA0586 KIAA0753 KIF7 KRAS LBR LCA5 LFNG LRAT LRRC56 LZTFL1 MAPKBP1 MCIDAS MESP2 MKKS MKS1 MYO7A NEK1 NEK8 NME8 NODAL NPHP1 NPHP3 NPHP4 NRAS ODAD1 ODAD2 ODAD3 OFD1 P3H1 PCARE PCDH15 PDE6D PIBF1 PKD1 PKD2 PKHD1 PPIB PTPN11 RAF1 RD3 RDH12 RP1 RPE65 RPGR RPGRIP1 RPGRIP1L RSPH1 RSPH3 RSPH4A RSPH9 SDCCAG8 SERPINF1 SERPINH1 SOS1 SP7 SPAG1 SPATA7 SUFU TCTN1 TCTN2 TCTN3 TEKT2 TMEM107 TMEM138 TMEM216 TMEM231 TMEM237 TMEM67 TOPORS TRIM32 TRIP11 TTC21B TTC8 TULP1 UMOD USH1C USH1G USH2A VHL WDPCP WDR19 WDR35 WHRN XPNPEP3 ZIC3 ZMYND10 ZNF423
Column: 13073_2021_855_MOESM2_ESM.xlsx-CIL-Table_S6
Caption: by the 15 different teams in GMCK-RD. In total, there were 34% (n = 1**2**)  Additional file 2: Table S6. Panel gene lists

Genes (88): ALS2 ANG APP AR ATN1 ATP13A2 ATP1A3 ATXN1 ATXN10 ATXN2 ATXN3 C19orf12 C9orf72 CHCHD10 CHMP2B CSF1R DCTN1 DNAJC5 DNAJC6 DNMT1 EPM2A ERBB4 FBXO7 FIG4 FTL FUS GBA1 GCH1 GRN HNRNPA1 HTT ITM2B JPH3 LRRK2 LYST MAPT MATR3 MME NEFH NHLRC1 NOP56 NOTCH3 OPA3 OPTN PANK2 PARK7 PFN1 PINK1 PLA2G6 PLD3 PPP2R2B PRKN PRKRA PRNP PRPH PSEN1 PSEN2 RAB39B SETX SIGMAR1 SLC30A10 SLC39A14 SLC52A2 SLC52A3 SLC6A3 SNCA SOD1 SORL1 SPG11 SPR SQSTM1 SYNJ1 TARDBP TBK1 TBP TH TMEM106B TREM2 TUBA4A TUBB4A TYROBP UBE3A UBQLN2 VAPB VCP VPS13A VPS35 WDR45
Column: 13073_2021_855_MOESM2_ESM.xlsx-NDD-Table_S6
Caption: by the 15 different teams in GMCK-RD. In total, there were 34% (n = 1**2**)  Additional file 2: Table S6. Panel gene lists

Genes (103): AHCY ALG1 ALG9 ASAH1 BRAF CANT1 CBL CCBE1 CDAN1 CHRNA1 CHRND CHRNG CLCNKA CLCNKB COL2A1 CTSA DHCR7 DMPK EBP EPHB4 FAT4 FGFR3 FH FLT4 FOXC2 FOXP3 G6PD GALNS GATA1 GATA2 GBA1 GBE1 GLA GLB1 GLE1 GNPTAB GUSB HADHA HADHB HBA1 HBA2 HBZ HRAS IDUA KAT6B KDM6A KIAA0586 KIF23 KLF1 KMT2D KRAS LARS2 LBR LIPA LZTR1 MAP2K1 MAP2K2 MID1 MVK NEU1 NPC1 NRAS PEX1 PEX10 PEX11B PEX12 PEX13 PEX14 PEX16 PEX19 PEX2 PEX26 PEX3 PEX5 PEX6 PEX7 PIEZO1 PIGA PKLR PMM2 PTH1R PTPN11 RAF1 RIT1 RPL11 RPL35A RPL5 RPS10 RPS17 RPS19 RPS24 RPS26 SEC23B SHOC2 SLC17A5 SMPD1 SOS1 SOS2 SOX18 SUMF1 TALDO1 UROS WDR35
Column: 13073_2021_855_MOESM2_ESM.xlsx-FETHYD-Table_S6
Caption: by the 15 different teams in GMCK-RD. In total, there were 34% (n = 1**2**)  Additional file 2: Table S6. Panel gene lists

Genes (11): CAPN1 DOK7 ECEL1 EXT1 FGFR3 FKRP LAMA2 PRRT2 RFC1 TIA1 TTR
Column: 13073_2021_Article_855.nxml--Gene
Caption: families with autosomal dominant diseases as exemplified by six cases with the common c.694dup, p.(Arg**2**)  Recurrent variants in the cohortCAPN1DOK7ECEL1EXT1FGFR3FKRPLAMA2PRRT2RFC1TIA1TTR

Paper: PMC7968334 (part 2 of 2)
